Gene lists read by software from the paper's tables and supplementary files (Rummagene). Names were converted to human gene symbols, whatever the organism studied; row order is not kept.

Genes (1087): ABCA10, ABCA6, ABCC2, ABCC6, ABCG5, ABHD17C, ABLIM1, ABLIM3, ABO, ACKR4, ACSL5, ACSM3, ACTMAP, ACTR3C, ACVR2A, ADAM19, ADAM28, ADAMTS17, ADAMTSL2, ADAP1, ADAT2, ADCY6, ADCY7, ADGRF1, ADGRG6, ADGRL4, ADH6, ADM2, ADORA2B, ADRA2A, AFG1L, AGMAT, AGMO, AGO2, AGXT, AKAP1, AKAP19, AKAP6, ALG14, ALKBH8, ALPG, ALPP, ALS2CL, AMN, ANAPC13, ANK1, ANKAR, ANKRD22, ANKS4B, ANO1, ANP32B, ANPEP, ANTXR2, ANXA10, ANXA13, ANXA3, ANXA9, AOAH, AP1S1, AP1S3, APOBEC1, APOL3, AREG, ARF6, ARHGAP10, ARHGAP24, ARHGAP27, ARHGDIB, ARHGEF1, ARHGEF16, ARHGEF19, ARHGEF2, ARHGEF35, ARHGEF38, ARHGEF5, ARL14, ARMC3, ARSL, ASIC1, ASL, ASS1, ATF1, ATG16L1, ATG9B, ATL3, ATOSB, ATP13A2, ATP2A2, ATP5F1D, ATP5PB, ATP7B, ATP9B, AXL, AZGP1, B3GALT5, B3GNT3, BACH1, BAIAP2L1, BAIAP2L2, BCAR3, BCL2L1, BCL2L15, BDH2, BEGAIN, BEST3, BHLHA15, BICD1, BIK, BKGD, BLZF1, BMP2, BOP1, BPNT1, BROX, BRSK1, BTBD16, BTBD3, BZW2, C1QTNF12, C1orf116, C1orf210, C1orf226, C3orf70, C4BPB, C6orf132, C6orf141, C8G, C8orf33, CA11, CA13, CA2, CA9, CABLES1, CACNA2D4, CACNG6, CALB2, CAMK2N1, CAMKMT, CAPN15, CAPN5, CARD14, CARD6, CAST, CATSPER1, CAVIN2, CBLC, CCDC186, CCDC68, CCDC86, CCDC91, CCDC9B, CCL20, CCL28, CCN6, CCND1, CCPG1, CCRL2, CD163L1, CDC42EP1, CDCP1, CDH1, CDH23, CDH3, CDHR2, CDKL1, CDKN1A, CDS1, CDV3, CEBPG, CEMIP, CEP170B, CEP41, CERS6, CES2, CFAP300, CGN, CGREF1, CHAC1, CHCHD10, CHD1, CHD3, CHI3L2, CHMP4C, CHPF, CHPT1, CHRNB1, CHST4, CHST9, CIDEC, CILK1, CKMT1A, CKMT1B, CLCN2, CLCN3, CLDN1, CLDN2, CLEC18B, CLIC5, CLMP, CLOCK, CLPP, CLRN3, CLSTN3, CMIP, CMTR2, CNIH1, CNKSR1, CNN2, CNST, COA7, COBL, COL17A1, COL21A1, COL24A1, COMTD1, COX19, COXFA4L2, CPEB2, CPEB3, CPLX1, CPQ, CRACDL, CRADD, CRB3, CREB3L2, CRPPA, CRYBG1, CRYBG2, CRYZ, CST1, CTSS, CYB561, CYC1, CYP2B6, CYP2W1, CYP3A7, CYP4V2, DACT1, DAPP1, DAZAP1, DBN1, DBNDD1, DDAH1, DDC, DDX60, DEF6, DENND1A, DENND1B, DENND1C, DENND2D, DESI1, DFFA, DGAT1, DGKD, DHRS11, DIAPH1, DISP2, DLC1, DMTN, DNAAF5, DNAJA3, DNAJC22, DNMBP, DOCK10, DOCK6, DOCK9, DOK4, DPP9, DSG3, DSG4, DUSP5, DUSP6, DUSP9, DVL1, ECM1, ECM2, ECSIT, ECT2, EDAR, EDN1, EEF1AKMT4, EFNA2, EFNB2, EHBP1, EHF, EIF2A, EIF5A, ELFN1, ELFN2, ELMO3, ELOVL7, EMX1, ENOSF1, ENPP1, ENTPD2, ENTPD5, ENTPD6, EPCAM, EPHA1, EPHA2, EPHB6, EPS8L1, EPS8L3, ERAP2, ERBB3, EREG, ERN2, ERO1A, ERRFI1, ESPN, ESRP2, ESRRA, ETHE1, EVI2B, EVPL, EXOSC8, EXPH5, EXTL2, EYS, F11R, F12, F2R, F2RL1, FAAH2, FABP2, FABP6, FAM110C, FAM120A, FAM131C, FAM135A, FAM216A, FAM241A, FAM3C, FAM81A, FAR2, FASTKD2, FAU, FBP1, FBXO25, FBXO45, FBXO6, FCGBP, FCGRT, FERMT1, FGD4, FGD5, FGF19, FGF3, FGFR3, FGFR4, FHDC1, FIS1, FLNB, FMO5, FOXA3, FOXL1, FOXL2, FOXL2NB, FOXO1, FRAS1, FRK, FRMD3, FRMD8, FRRS1, FUT2, FUT4, FYCO1, G0S2, GAB2, GABPB2, GAL, GALM, GALNT6, GAN, GAREM1, GART, GATA3, GBP1, GBP3, GCNT2, GCNT3, GFPT1, GFUS, GIMAP2, GJB1, GJB2, GJB3, GJB4, GJB5, GJC2, GLI1, GLIPR1, GLYCTK, GNA15, GNG2, GNG4, GOLIM4, GOLT1A, GPA33, GPD1, GPD1L, GPD2, GPR160, GPR35, GPRC5A, GPT2, GPX2, GRAMD1C, GRAMD4, GRB7, GREB1L, GRK5, GSAP, GSTO2, GTF3A, GTF3C6, GTPBP2, GUCY2C, HAPSTR1, HAS3, HAVCR1, HAX1, HCN1, HDAC9, HDDC2, HDGF, HEPH, HERPUD1, HES2, HGD, HHLA2, HK2, HLA-DMA, HMGA2, HMGCS2, HNF1A, HNF4A, HNMT, HOOK2, HOXB13, HPDL, HS3ST1, HSD11B2, HSD17B11, HSD17B2, HSPA13, HSPBP1, IARS1, ICE2, IFRD2, IGFBP1, IGFN1, IHH, IKZF4, IL17RE, IL1A, IL1B, IL20RB, IL22RA1, IL2RG, IL32, IL37, IL4R, INO80, INO80D, INPP1, IPO8, IRF6, IRS2, ITGA2, ITGB6, ITPKB, ITPR3, ITPRID2, ITPRIPL2, IYD, JADE1, JMJD6, JMY, JPH1, JPH2, KALRN, KCNJ15, KCNJ3, KCNK15, KCNQ1, KCNQ3, KCP, KCTD15, KDF1, KIAA1549L, KIF13B, KIF1C, KIF21B, KIF5B, KLC4, KLF10, KLF5, KLF9, KLHDC7A, KLHL23, KLHL30, KLHL35, KMT5B, KPNA7, KRR1, KRT18, KRT23, KRT8, KYNU, LAD1, LAMA3, LAMB3, LAMC2, LAMP3, LARS1, LAT2, LCLAT1, LETM1, LGALS4, LIMS2, LIPG, LMBRD1, LMO7, LONRF2, LPAR5, LPCAT2, LPGAT1, LRATD2, LRCH1, LRFN4, LRRC31, LRRC66, LRRC8B, LSAMP, LSM4, LTBP4, LYRM1, LYSMD1, LYZ, LZIC, MAL2, MAP2K3, MAP2K6, MAP3K21, MAP4K4, MAP7, MAPK12, MAPK13, MAPK3, MARVELD2, MARVELD3, MBNL3, MBOAT1, MCC, MCPH1, MDFI, ME3, MEST, METAP1D, METTL18, METTL4, MFN2, MGAM2, MGAT3, MIA2, MIEF1, MILR1, MINDY1, MINK1, MISP, MLLT6, MMACHC, MNMIP1, MOB3B, MOCOS, MOGAT3, MOK, MON1A, MPST, MPZL2, MPZL3, MR1, MREG, MROH6, MRPL11, MRPL15, MRPL23, MRPL3, MRPS30, MRPS35, MS4A8, MSLN, MSRA, MST1R, MTHFD1L, MTX3, MUC13, MUC17, MUC3A, MUC5B, MUS81, MVB12A, MXD1, MYC, MYH14, MYH15, MYL6B, MYO1A, MYO5B, MYO7A, MYO7B, MYOM1, MYOM3, MYORG, NAA60, NABP2, NAF1, NAPRT, NAT10, NAV3, NBEAL2, NDUFB5, NDUFS1, NDUFS2, NFXL1, NHLRC2, NHS, NHSL1, NIBAN1, NIP7, NIPAL2, NLRP3, NMD3, NMNAT2, NMUR2, NOC2L, NOP16, NOS3, NOSTRIN, NPM3, NPSR1, NR1I2, NR4A2, NRARP, NRXN2, NSUN5, NT5E, NTPCR, NTSR1, NUDT4, NUS1, NWD1, NYNRIN, OBSL1, OPA1, OSBPL3, OSBPL5, OTUD4, OVOL1, OXCT1, OXTR, PA2G4, PACSIN2, PADI1, PADI2, PAICS, PAK6, PALLD, PAPOLA, PAQR5, PAQR8, PARD6B, PARP3, PATJ, PAWR, PCDH1, PCDHGA6, PCED1A, PCOLCE2, PCSK7, PCSK9, PDE11A, PDE4D, PDE7B, PDE9A, PDK1, PDLIM2, PDLIM5, PDSS1, PDSS2, PDZD8, PDZK1, PEAR1, PECR, PELI1, PEMT, PEX13, PEX26, PGPEP1, PHACTR3, PHETA1, PHF11, PHLDA1, PHLDB2, PIERCE2, PIGB, PIGP, PIK3AP1, PIK3CB, PIP5K1B, PIWIL1, PIWIL2, PKD1L1, PKHD1, PKLR, PKN1, PKP3, PLA2G4F, PLAAT3, PLCB3, PLCD3, PLCH1, PLCXD1, PLCXD2, PLEC, PLEK2, PLEKHA7, PLEKHG4, PLEKHG5, PLEKHN1, PLLP, PLOD3, PLS1, PLXNB1, PNPLA1, POC1B, POLR3G, PON2, PPIL1, PPP1R13L, PPP1R14B, PPP1R16A, PPP1R1C, PPP3CA, PPP4R3B, PRDM8, PRDX6, PRKAB2, PRKAR1B, PRMT5, PRODH2, PRSS12, PRSS21, PRSS51, PRSS8, PSD4, PSPH, PTBP3, PTGER4, PTGFRN, PTK6, PTPN11, PTPN3, PTPRB, PUS10, PVR, PXN, PYCR1, PYGB, PYROXD1, QNG1, RAB17, RABGAP1L, RABGGTA, RAC3, RAP1GAP, RAPGEFL1, RASEF, RASGEF1A, RBCK1, RBM24, RBPJ, RCC2, RCHY1, REG4, RFLNA, RGS14, RGS2, RHBDL1, RHOBTB1, RIN2, RIPK3, RMND5A, RNF125, RNF144B, RNF44, RPE65, RPS19BP1, RREB1, RRP12, RTKN, RTP4, RUNX3, S100A14, S100A16, SACK1A, SACK1B, SACK1E, SACK1H, SAMD10, SASH1, SATB1, SBDS, SCCPDH, SCEL, SCMH1, SCN2A, SCOC, SCRN3, SDC1, SDCBP2, SDF2L1, SDR16C5, SDR42E1, SEC14L6, SEC63, SELENOI, SEMA4G, SEPSECS, SERP1, SERPINB5, SERPINB8, SERTAD4, SETD7, SFMBT2, SFXN4, SGPP2, SH2D2A, SH2D3A, SH2D4A, SH3BGRL2, SH3D19, SH3PXD2A, SH3RF1, SH3TC1, SH3TC2, SH3YL1, SHMT2, SIGLEC15, SIRT6, SLC10A5, SLC12A8, SLC14A1, SLC15A1, SLC15A2, SLC16A4, SLC17A4, SLC19A1, SLC19A2, SLC1A7, SLC20A2, SLC22A23, SLC22A3, SLC25A20, SLC25A25, SLC25A45, SLC26A3, SLC27A2, SLC27A4, SLC31A1, SLC33A1, SLC35A3, SLC35F2, SLC38A1, SLC39A14, SLC39A4, SLC39A5, SLC40A1, SLC44A3, SLC44A4, SLC44A5, SLC45A3, SLC47A1, SLC4A3, SLC52A3, SLC5A1, SLC5A6, SLC6A9, SLC7A1, SLC7A11, SLC7A9, SLCO2B1, SLMAP, SMAGP, SMIM24, SMIM31, SMOX, SMPD3, SMPDL3A, SMPDL3B, SMURF2, SNORC, SOWAHA, SPAG1, SPHK2, SPNS2, SPNS3, SPTBN1, SPTBN2, SRPRB, SRSF8, SSR3, SSRP1, SSTR5, ST3GAL1, ST6GALNAC1, STAMBPL1, STAP2, STEAP2, STK40, STYK1, SULT1B1, SULT1C2, SULT1C3, SUOX, SURF6, SYK, SYNE1, SYT13, SYTL1, SYTL2, TAF4B, TBC1D5, TBL1XR1, TBX15, TCEA1, TCIM, TCN1, TCN2, TDRD3, TECPR1, TEP1, TES, TESC, TESMIN, TET3, TFEB, TFF1, TFF2, TFF3, TFR2, TFRC, TGFB1I1, TGFB2, THOC5, THSD7A, TINAG, TJP2, TLCD1, TLR1, TLR3, TLR6, TM4SF18, TM4SF4, TM4SF5, TMC7, TMCO4, TMEM139, TMEM144, TMEM150B, TMEM154, TMEM156, TMEM168, TMEM17, TMEM184A, TMEM198, TMEM238, TMEM51, TMEM92, TMEM98, TMPPE, TMPRSS3, TMPRSS4, TMTC1, TMUB1, TNFRSF10A, TNFRSF10D, TNFRSF11B, TNFSF12, TNFSF13, TNK2, TNNI1, TNS4, TOMM40L, TOR4A, TRABD, TRABD2A, TRAF7, TRAK1, TRHDE, TRIM14, TRIM25, TRIM44, TRIOBP, TRIP6, TRMT1, TRPM6, TSPAN1, TSPAN11, TSPAN2, TSPAN8, TTBK1, TTC22, TTC39B, TTYH3, TWNK, TXK, TYW3, UBASH3B, UBQLN4, UBXN8, UCK2, UFC1, UGT2B7, UGT8, ULBP1, UNC13D, UNC5A, UPP1, VARS1, VDR, VEGFA, VEPH1, VGF, VGLL3, VILL, VIPR1, VNN1, VPS37B, VPS52, VSTM2L, WDR18, WDR4, WDR74, WFDC2, WIPF3, WNK4, WNT16, WNT2B, XBP1, XDH, XK, XPO4, XPOT, XRCC4, YAP1, YARS1, YBX3, YIPF4, ZBED2, ZBED3, ZBTB18, ZBTB7B, ZC3H12D, ZDHHC23, ZDHHC6, ZEB2, ZFAND1, ZFP64, ZFR, ZHX1, ZHX2, ZMYND8, ZNF121, ZNF219, ZNF239, ZNF274, ZNF300, ZNF341, ZNF354C, ZNF469, ZNF532, ZNF562, ZNF621, ZNF689, ZNHIT6
Column: 42003_2026_10685_MOESM4_ESM.xlsx-Down_in_both_OTX_and_ABBV-A1CF

Genes (278): ABHD17C, ACKR4, ACSM3, ADAP1, ADCY6, ADRA2A, AGO2, AKAP1, AKAP6, ANKRD22, ANKS4B, ANO1, ANPEP, ANXA10, ANXA13, AREG, ARF6, ARHGEF16, ARHGEF5, ATG16L1, ATL3, ATOSB, ATP13A2, ATP2A2, ATP9B, B3GALT5, B3GNT3, BAIAP2L2, BCL2L1, BCL2L15, BEST3, BICD1, BMP2, BOP1, BTBD3, C3orf70, C6orf132, C8orf33, CA13, CA9, CAMK2N1, CAPN5, CARD14, CBLC, CCDC86, CCL20, CDC42EP1, CDCP1, CDHR2, CDKL1, CERS6, CES2, CGN, CLCN2, CLDN2, CLMP, COBL, COL17A1, COX19, CPLX1, CRB3, CRYBG1, CYP2B6, CYP2W1, DACT1, DAZAP1, DBN1, DDAH1, DDC, DFFA, DGAT1, DNAJA3, DNAJC22, DSG3, DUSP6, EDAR, EDN1, EFNA2, EFNB2, EHBP1, EIF5A, EMX1, ENPP1, ENTPD5, EPS8L1, EREG, F11R, F12, FAM120A, FERMT1, FGF19, FGFR3, FGFR4, FOXA3, FOXO1, FRK, FUT4, FYCO1, GAB2, GABPB2, GBP1, GCNT2, GCNT3, GFPT1, GJB1, GJB2, GJB3, GJB4, GLYCTK, GNA15, GOLIM4, GOLT1A, GPA33, GPR35, GPT2, GPX2, GRB7, GTPBP2, HAVCR1, HES2, HHLA2, HMGCS2, HNF1A, HNF4A, HS3ST1, IHH, IL20RB, IL22RA1, ITPR3, JADE1, JPH1, KALRN, KCNQ3, KCTD15, KIAA1549L, KIF21B, KLHDC7A, KRT18, KRT23, KRT8, LAD1, LAMA3, LAMC2, LETM1, LONRF2, LRRC66, LYRM1, MAP2K6, MAP3K21, MAP7, MBNL3, MDFI, MLLT6, MNMIP1, MOB3B, MPST, MPZL3, MST1R, MTHFD1L, MUC13, MUC17, MUC5B, MUS81, MYC, MYO1A, MYO5B, MYO7B, NAA60, NABP2, NHSL1, NIPAL2, NMUR2, NOS3, NPM3, NPSR1, NR1I2, NRARP, NTSR1, NYNRIN, OSBPL5, OVOL1, PAK6, PAQR8, PARD6B, PCDH1, PCSK9, PEX26, PHETA1, PHLDA1, PLCB3, PLCH1, PLEK2, PLEKHA7, PNPLA1, PRODH2, PRSS12, PTGER4, PTPN3, PVR, PYCR1, QNG1, RBCK1, RCC2, RCHY1, RGS2, RHOBTB1, RNF44, RTKN, SACK1A, SACK1B, SACK1H, SASH1, SATB1, SCOC, SDC1, SDCBP2, SDF2L1, SEMA4G, SGPP2, SH2D2A, SH2D3A, SH3PXD2A, SH3TC1, SLC12A8, SLC15A1, SLC22A23, SLC22A3, SLC25A25, SLC27A4, SLC38A1, SLC45A3, SLC5A1, SLC7A1, SLC7A11, SLCO2B1, SMOX, SMURF2, SOWAHA, SPTBN1, SRPRB, SSTR5, ST3GAL1, STEAP2, STK40, STYK1, SYNE1, TAF4B, TBX15, TECPR1, TES, TESC, TET3, TGFB2, TLR6, TM4SF4, TMC7, TMCO4, TMPPE, TNFRSF10D, TRABD2A, TRAF7, TRIM14, TTBK1, UBASH3B, UBQLN4, UCK2, UNC13D, UPP1, VDR, VEGFA, VGF, VIPR1, VPS37B, VSTM2L, WDR4, ZBED3, ZHX2, ZNHIT6
Column: 42003_2026_10685_MOESM4_ESM.xlsx-Down_in_BETi_and_siHNF1A-A1CF

Genes (1132): ABCC4, ABCD1, ABHD12, ABHD14B, ABHD15, ABRAXAS1, ABTB3, ACAA1, ACACB, ACAD10, ACAD9, ACADSB, ACBD7, ACSF2, ACYP2, ADAM17, ADAM9, ADAMTS15, ADAMTSL4, ADCY9, ADD1, ADD3, ADGRB2, ADI1, ADPGK, AHI1, AKR1C1, AKR1C2, AKR7A2, ALDH3B1, ALDH4A1, ALDH7A1, ALDOA, ALDOC, ALMS1, ANAPC15, ANKFY1, ANKRD40, ANO10, AP1G2, AP3M2, APLP2, APOBEC3F, APPBP2, ARHGAP17, ARHGAP21, ARID5B, ARL13B, ARL3, ARRB1, ARSA, ARSK, ASAP3, ASMTL, ATG16L2, ATP10D, ATP11C, ATP2B1, ATP2B4, ATP6AP1, ATP6AP2, ATP6V0E1, ATP6V1C1, ATP7A, ATRIP, B2M, B4GALT5, BBS2, BCAS4, BCLAF3, BEST1, BHLHE40, BLVRA, BMF, BNIP3L, BSDC1, C10orf143, C1GALT1C1, CA5B, CACNA1G, CADM4, CALCR, CALU, CAMSAP2, CARNS1, CASP9, CASTOR2, CBFA2T2, CBLB, CBX1, CBX6, CBX8, CCDC112, CCDC127, CCNL2, CCNYL1, CCSER2, CD63, CD99, CD99L2, CDAN1, CDC5L, CDH24, CDK18, CDS2, CEP350, CEP68, CEP95, CETN2, CFL2, CHAF1B, CHD6, CHKA, CHMP7, CIRBP, CITED2, CKAP4, CLCN5, CLCN7, CLIP3, CLPTM1L, CNFN, CNN3, CNNM2, CNNM3, CNP, COL18A1, COQ2, CPNE1, CPNE2, CPNE3, CREB3L1, CREG1, CRIP2, CRTAP, CRTC3, CRYZL1, CSRNP2, CSTB, CTNS, CTSA, CUL9, CUTC, CYBC1, CYBRD1, CYP20A1, DAG1, DAGLB, DCXR, DDX6, DEGS1, DENND10, DENND5A, DENND6A, DHRS3, DHTKD1, DHX29, DHX40, DMXL2, DNAH3, DNAI4, DNAJC1, DNAJC18, DNAJC6, DNAJC8, DPP3, DUSP28, DVL2, DYRK3, ECE1, EEF1AKMT1, EFNA4, EFR3B, EID2B, EID3, EIF4A3, EIF5A2, ELK1, ELMO2, ELP1, ENDOV, ENO2, ENTPD4, EPG5, EPHB2, EPHX1, EPM2AIP1, ERC1, ERI3, ETV6, EVI5, EXOC3, EXOC6B, EXT2, FAHD2B, FAM120C, FAM13B, FAM149B1, FAM222A, FBXO38, FBXO44, FGFR1, FLNA, FNBP1, FOSL2, FOXO6, FOXRED2, FTH1, FUCA1, FZD7, G6PD, GAA, GABRE, GALNS, GALNT11, GALNT2, GALT, GBA1, GCDH, GCLC, GDF11, GDI1, GDPD5, GEM, GFOD1, GGA2, GGCX, GINM1, GIPR, GIT1, GIT2, GKAP1, GLA, GLB1, GLE1, GM2A, GNAI2, GNB1L, GNPDA1, GNPTG, GNS, GPHRB, GPR137B, GPX4, GRHL1, GRN, GTF2E1, GUSB, GVQW3, H1-10, H6PD, HABP4, HADHB, HARS2, HDAC3, HEG1, HELZ2, HERC1, HES6, HEXB, HEXD, HGSNAT, HIF1AN, HINFP, HK1, HLA-E, HMGN2, HMOX1, HNRNPDL, HOOK3, HOXB2, HOXB5, HOXB6, HOXB8, HOXC12, HS1BP3, HSDL1, HTATSF1, HTRA1, HTT, ICE1, IDH3A, IFFO2, IFI27, IFI6, IFIT1, IFIT2, IFIT3, IFITM1, IFITM2, IFITM3, IFT25, IFT52, IGSF1, IL10RB, ILRUN, IMPDH2, INPP4A, INSIG1, INTS15, IP6K2, IQGAP1, IQSEC1, IREB2, IRF7, ITGB8, JADE3, JUND, KAT7, KCNC3, KDM3A, KDM6A, KIDINS220, KIF3A, KIF3C, KLHL12, KLHL22, KLHL7, KLK10, KRT15, KRT16, KRT19, KTN1, LAGE3, LAMC1, LAMP2, LASP1NB, LBH, LDB1, LEPR, LGMN, LGR5, LIFR, LIPA, LIX1L, LMF2, LMO4, LPCAT1, LPIN1, LRP4, LRRC20, LTA4H, LUC7L, LUC7L3, LYNX1, M6PR, MADD, MAGED1, MAML1, MAN2A1, MAN2B1, MANBA, MAOA, MAP1A, MAP2, MAP3K12, MAP3K3, MAP3K8, MAPK7, MAPK8, MAPRE2, MAST2, MCOLN1, MDGA1, MEA1, MECP2, MED14, MED26, MEGF8, MEIS2, METRN, METTL25B, MFGE8, MGAT4A, MICU1, MIEN1, MIMS2, MINPP1, MKNK1, MLXIP, MMP24, MPHOSPH9, MPV17, MPZL1, MRNIP, MSH6, MSN, MT-CO1, MTERF3, NAAA, NAGK, NAGLU, NANOS1, NANP, NAP1L4, NBPF12, NCOA3, NEK9, NEO1, NES, NFRKB, NHERF2, NIN, NIPSNAP2, NKAP, NLGN2, NOD1, NOTCH2, NPC2, NPHP4, NPLOC4, NPTXR, NR0B2, NRBP1, NRIP2, NT5C2, NUAK2, NUDCD3, NUMBL, NUP188, NUP54, NUP98, NXF1, OAT, OCRL, ODF2, OGA, OLFML2A, OPHN1, OSGIN1, OSTM1, OTUD5, P3H1, PAQR6, PARP1, PARP11, PARP9, PBXIP1, PC, PCDH7, PCDHB9, PCSK5, PCYOX1, PDE6D, PEBP1, PEDS1, PELI3, PEPD, PEX39, PGAP6, PGBD1, PGD, PGM3, PHF20, PHF7, PHTF2, PI4K2A, PI4KA, PIM2, PIN1, PIR, PITHD1, PKD2, PKNOX1, PLBD2, PLCE1, PLEKHA8, PLPP1, PLXNA3, PLXND1, PNKP, PNPLA8, PODXL, POFUT1, POFUT2, POGLUT2, POLB, POLE4, POLG, POLG2, POLR2A, POLR2L, POLR3GL, POMGNT1, POMT1, POP5, PPDPF, PPP1R10, PPP1R1B, PPP1R21, PPP1R9B, PPP2R3A, PPP2R5D, PPP3CB, PPT1, PRDX1, PRKACA, PRKAG1, PRKCSH, PRKRA, PRKRIP1, PRMT2, PRMT2IP, PRPF3, PRPF39, PRPF4, PRPF8, PSAP, PSCA, PSIP1, PSMD1, PSMD11, PSMD2, PSME4, PSTK, PTCH1, PTGDS, PTGES, PTGR1, PTK2, PTMA, PTMS, PTPN1, PTPN14, PTPRA, PTPRF, PTPRJ, PTPRK, PTPRS, PYGO2, QRICH1, QSOX1, QSOX2, RAB11B, RAB11FIP3, RAB23, RAB28, RAB31, RAB3A, RAB3D, RAB5B, RAB7A, RAB9A, RABEP1, RABGAP1, RABIF, RABL2A, RABL2B, RAD9A, RAI1, RALGAPA1, RALGAPB, RAMP1, RAP2B, RARRES1, RASD2, RBBP5, RBBP7, RBFOX2, RBL2, RBM17, RBM18, RBM23, RBM4B, RBM5, RBM6, RBMS1, RBP4, RCBTB1, RCBTB2, RCN2, REEP2, REEP6, REL, RERE, RETREG2, RETREG3, RFC1, RHBDF1, RHOG, RHOV, RHPN1, RILPL2, RIMS3, RING1, RIOK1, RIPK1, RLF, RLIG1, RMC1, RNASEH2C, RNF111, RNF114, RNF122, RNF130, RNF166, RNF168, RNF185, RNF20, RNF213, RNF216, RNF24, RNF4, RNFT2, ROCK1, ROGDI, RPA1, RPAIN, RPAP3, RPGR, RPN2, RPP25, RPRD2, RPUSD3, RRAGC, RRM2B, RSPH1, RSRC2, RSRP1, RTF1, RTL8C, RTN3, RUFY1, RUNX1, RXFP4, S100A10, S100A4, S100A6, SAMTOR, SAP130, SAP30L, SAR1A, SAT2, SAYSD1, SBNO1, SCAMP2, SCAMP3, SCAMP4, SCARB1, SCARB2, SCARF2, SCD, SCPEP1, SDC4, SDF2, SEC23IP, SEC31B, SECISBP2L, SELENOM, SELENON, SEMA3C, SEMA3F, SEMA4A, SEMA4B, SEMA4C, SEMA4F, SENP2, SENP5, SEPTIN1, SEPTIN6, SERPINE1, SERPINI1, SERTAD2, SESN3, SETX, SEZ6L2, SF3B1, SFI1, SGCB, SGSM2, SH3GL1, SH3PXD2B, SHC2, SHH, SHOC2, SHROOM1, SHROOM2, SIAE, SIDT2, SIGIRR, SIMC1, SIN3A, SIPA1, SIPA1L1, SIRT1, SKAP2, SKI, SKIC2, SKP1, SLC12A2, SLC12A5, SLC12A6, SLC13A3, SLC13A4, SLC16A11, SLC16A13, SLC23A2, SLC25A1, SLC25A17, SLC25A27, SLC25A29, SLC25A30, SLC25A4, SLC25A44, SLC26A2, SLC27A1, SLC27A3, SLC2A4RG, SLC35A5, SLC35E3, SLC35H1, SLC37A1, SLC38A10, SLC39A3, SLC41A1, SLC43A2, SLC44A2, SLC47A2, SLC48A1, SLC66A3, SLC6A6, SLC6A8, SLC8B1, SLC9A7, SLCO3A1, SLCO4A1, SLF2, SLFN5, SLPI, SMAD3, SMARCA5, SMC6, SMCHD1, SMG9, SMIM29, SMIM3, SMIM7, SMYD3, SNAP47, SNAPIN, SNIP1, SNRNP25, SNTA1, SNX1, SNX15, SNX19, SNX2, SNX21, SNX25, SNX29, SOAT1, SOCS3, SOCS7, SON, SORBS1, SORT1, SOX12, SOX9, SP110, SPATA20, SPATA6, SPATA7, SPATS2, SPECC1L, SPG7, SPIDR, SPIN3, SPIRE2, SPPL3, SPSB1, SQSTM1, SRCIN1, SRGAP1, SRGAP2, SRGAP2B, SRRM2, SRSF5, SRSF9, SS18, SSBP2, SSBP3, SSH1, SSH2, ST3GAL2, ST3GAL5, ST6GALNAC3, STAG3, STARD3, STAT1, STAT2, STAT3, STAT5B, STAU1, STAU2, STK25, STK3, STK38, STK38L, STK4, STMN1, STOM, STRADA, STS, STX17, STX6, STXBP1, SUFU, SUMF1, SUMO2, SUMO3, SUN1, SUN2, SUPT16H, SUPT6H, SVIL, SWAP70, SWI5, SWSAP1, SYBU, SYDE2, SYNE2, SYNJ2, SYNM, SYNPO, SYP, SYS1, SYT17, TACC1, TAF1, TAF2, TAF3, TAF6, TAF8, TAGLN2, TANC2, TANGO2, TAOK2, TAPBP, TARBP1, TBC1D16, TBC1D2B, TBC1D7, TBC1D9, TBCB, TBCCD1, TBCK, TBK1, TBL1X, TCAF1, TCAF2, TCAIM, TCEAL3, TCEAL4, TCEAL9, TCF25, TCFL5, TCIRG1, TCTN3, TDRKH, TECPR2, TECR, TEF, TENT5A, TESK2, TEX261, TEX30, TGFB1, TGFBR3, TGIF1, TGOLN2, THADA, THAP8, THBS3, THEM6, THNSL1, THOC6, THRA, THRAP3, THRB, TIMMDC1, TINAGL1, TINF2, TJP1, TKT, TLCD5, TLE1, TM2D2, TM4SF1, TM7SF2, TM7SF3, TMED4, TMEM106A, TMEM106C, TMEM107, TMEM116, TMEM131L, TMEM132A, TMEM134, TMEM179B, TMEM18, TMEM184B, TMEM185A, TMEM187, TMEM203, TMEM214, TMEM242, TMEM245, TMEM256, TMEM39B, TMEM41A, TMEM45B, TMEM50B, TMEM60, TMEM87A, TMEM8B, TMOD1, TMTC2, TMTC3, TNFAIP1, TNFAIP2, TNFAIP8, TNFRSF19, TNFRSF1A, TNFRSF1B, TNFRSF21, TNFSF9, TNS3, TOB1, TOGARAM1, TOM1, TOM1L2, TOPORS, TOR1AIP1, TP53BP1, TP53I11, TP53I13, TP53INP1, TPBG, TPCN1, TPP1, TPPP, TPR, TRAF6, TRAFD1, TRAM2, TRAPPC1, TRAPPC11, TRAPPC8, TRAPPC9, TRIM2, TRIM23, TRIM28, TRIM36, TRIM38, TRIM47, TRIM62, TRIM68, TRMT112, TRPC1, TSC1, TSC2, TSC22D1, TSEN34, TSKU, TSPAN15, TSPAN17, TSPAN31, TSPYL1, TSPYL2, TSPYL4, TSTD1, TTBK2, TTC1, TTC12, TTC21A, TTC21B, TTC23, TTC3, TTLL1, TTLL3, TTLL5, TTN, TTPAL, TUBB3, TUBB4B, TUBD1, TUBG2, TUBGCP5, TUFT1, TULP3, TUT4, TVP23C, TWSG1, TXLNA, TXN, TXNDC12, TXNDC16, TXNRD1, TYSND1, TYW1B, UBA1, UBAC1, UBAP2, UBAP2L, UBC, UBE2D4, UBE2E3, UBE2L3, UBE2O, UBE3B, UBL5, UBOX5, UBR3, UBR4, UBTD1, UBXN7, UCP2, UGT1A10, ULK2, UNC119, UNC119B, UNC45A, UNC5B, UROS, USB1, USP11, USP20, USP28, USP32, USP33, USP34, USP37, USP9X, UST, UXS1, VAMP1, VANGL1, VAT1, VCP, VIM, VKORC1, VOPP1, VPS11, VPS13C, VPS16, VPS18, VPS26B, VPS39, VPS41, VPS8, VSIG10, VWA1, VWA5A, WASHC2A, WASHC2C, WBP1L, WBP2, WDCP, WDR19, WDR26, WDR44, WDR47, WDR6, WDR7, WDR70, WDR88, WHRN, WNK1, WSB1, WWC3, WWTR1, XPC, XXYLT1, YEATS2, YIF1B, YLPM1, YPEL1, YY1AP1, ZBTB3, ZBTB7C, ZC3H10, ZCCHC17, ZCCHC24, ZDHHC11B, ZDHHC12, ZDHHC16, ZDHHC18, ZEB1, ZER1, ZFAND4, ZFP14, ZFYVE1, ZFYVE16, ZFYVE21, ZKSCAN2, ZKSCAN5, ZMAT2, ZMIZ1, ZMYM4, ZNF12, ZNF160, ZNF217, ZNF264, ZNF280C, ZNF322, ZNF333, ZNF362, ZNF385A, ZNF397, ZNF445, ZNF449, ZNF511, ZNF557, ZNF574, ZNF592, ZNF611, ZNF655, ZNF658, ZNF687, ZNF70, ZNF740, ZNF786, ZNF84, ZNG1B, ZNRF1, ZRANB1, ZSCAN16, ZSCAN31, ZSWIM6, ZSWIM8, ZXDC, ZYG11B
Column: 42003_2026_10685_MOESM4_ESM.xlsx-Up_in_both_OTX_and_ABBV-ABCA7

Genes (120): ABRAXAS1, ACSF2, ADAM17, AHI1, AKR1C1, AKR1C2, ALDH3B1, APOBEC3F, ARL3, ASAP3, ATP6V0E1, ATP6V1C1, ATP7A, B2M, BBS2, BEST1, BMF, BNIP3L, CA5B, CALCR, CBLB, CETN2, CITED2, COQ2, CPNE3, DDX6, DHX29, DMXL2, DNAH3, DNAJC18, DYRK3, EPHX1, FAM149B1, GCLC, GEM, GINM1, GIT2, GNPTG, GTF2E1, HSDL1, IFI27, IFI6, IFIT1, IFIT3, IFITM1, IFT25, IFT52, ILRUN, INSIG1, IRF7, ITGB8, KDM3A, KLHL7, LBH, M6PR, MAP2, MAP3K8, MAPRE2, MIMS2, MINPP1, NPC2, OAT, OSTM1, PARP9, PHTF2, PIR, PLPP1, PPP2R3A, PTGES, RAB9A, RABEP1, RABIF, RBM4B, RPA1, RPGR, RRAGC, RUFY1, SIRT1, SKP1, SLC25A30, SMIM29, SMIM3, SNX2, SOAT1, SPATA7, SQSTM1, SSH2, STAT1, STAT2, STK3, STOM, SWAP70, SYNM, TBCK, TCEAL9, THAP8, TMEM107, TMEM60, TMTC3, TRAFD1, TRIM23, TWSG1, TXN, UBR3, ULK2, USP32, UXS1, VAMP1, VAT1, VPS11, VPS41, VWA5A, WASHC2A, WASHC2C, WDR19, ZFP14, ZFYVE1, ZNF84, ZSCAN31, ZYG11B
Column: 42003_2026_10685_MOESM4_ESM.xlsx-Up_in_BETi_and_siHNF1A-ABHD14B

Paper: PMC13782586 (part 1 of 3)
